Paper: PMC5950531
Source: Rummagene, which extracts columns of genes from supplementary tables. Genes are given as human symbols even where the study used another organism, and not in the table's order.

Column: ol-15-06-8589.nxml--Unnamed_1
Caption: the 20 top-ranked lncRNAs and mRNAs (xenograft tumors vs. primary tumors) are listed in **Tables V**  Deregulated mRNAs detected using microarray in 6 primary tumors and corresponding third generation xenografts (X-3)GeneSymbolDEFB103BNEFLDAPL1TCN1CHP2BAALCVMO1SPRR2GIL36BPPP4R4KRT16SNCANUDT11BBOX1CALML3NRG1INSM1MAGEA2BNTSCSF3RCHI3L2FCGR3AMAGEA10NPPATREM1MAGEB2PLA2G2ALSAMPCCL20HLA-DPB1FFAR2CHRDL2UCNFDCSP
Genes (34): DAPL1, PPP4R4, NEFL, PLA2G2A, BAALC, CHP2, CCL20, CSF3R, CALML3, KRT16, NPPA, MAGEA2B, CHRDL2, INSM1, BBOX1, LSAMP, NUDT11, UCN, FFAR2, FDCSP, NRG1, CHI3L2, TREM1, FCGR3A, MAGEB2, SNCA, MAGEA10, TCN1, HLA-DPB1, DEFB103B, IL36B, SPRR2G, VMO1, NTS
